Gene lists read by software from the paper's tables and supplementary files (Rummagene). Names were converted to human gene symbols, whatever the organism studied; row order is not kept.

Genes (186): ABCB9 ADA2 AGA AIM2 AMPD1 ANKRD28 ANKRD37 AQP3 AREG ARSA ATF4 ATF5 BEX5 BIRC3 BLNK BTG2 BUD23 CARMIL1 CCPG1 CD27 CD37 CD38 CD48 CD74 CD79A CD79B CHCHD10 CHPF CIBAR2 CITED2 CLDN3 COBLL1 CPNE5 CREB3L2 CRELD2 CTSH CTSS CUTA CXCR4 CYBA CYTIP DDIT4 DERL1 DERL3 DNAAF1 DNAJB1 DNAJB9 DNAJC1 DNPH1 DPEP1 DPP7 DUSP2 EAF2 ELL2 ERLEC1 ERP29 EVI2B FAM174A FAM3C FBP1 FCRL5 FKBP11 FKBP2 GLRX GMPPB GNG7 H1-10 HERPUD1 HLA-B HLA-C HLA-DOB HMCES HSH2D HSP90B1 HSPA1A HSPA1B HSPA6 ICAM3 IFNAR2 IGLL5 IL2RG ISG20 ITGB7 ITM2C JCHAIN JSRP1 KIF3C KLF13 KLHL6 KRTCAP2 LAX1 LMAN1 LMAN2 LMF1 LRPAP1 LY9 LY96 LYPD6B MANF MEI1 MT1F MTHFD2 MYDGF MZB1 NFKBIA NOPCHAP1 NPC2 NUCB2 P2RX5 PAIP2B PDIA4 PDIA6 PDK1 PHACTR3 PIM2 PLA2G2D PLP2 PLPP5 PNOC POU2AF1 PRDX4 PSAP PTK2B QPCT RAB30 RAC2 RALGPS2 RGS1 RGS2 RHOH RNASE6 RNASET2 SCNN1B SDC1 SDF2L1 SEC11C SEC61B SEL1L SELENOK SELENOS SERP1 SESN1 SIL1 SLAMF1 SLAMF7 SLC3A2 SMAP2 SPAG4 SPCS1 SPCS2 SPCS3 SPINT2 SRGN SRPRB SSR3 SSR4 ST6GAL1 STRBP SYTL1 TAP1 TBCEL TENT5C THEMIS2 TMED9 TMEM156 TMEM243 TMEM258 TMEM59 TNFRSF13B TNFRSF17 TNFRSF18 TNFRSF4 TOR3A TPD52 TRIB1 TSC22D3 TSTD1 TXNDC11 TXNDC15 TXNIP TYMP VSIR WNT10A XBP1 ZC3H12A ZNRF3
Column: mmc6.xlsx-Plasma_B_cell_1-gene

Genes (531): A1BG ACTG1 ADAM33 ADAMTS2 ADAMTS5 ADD3 ADGRA2 AEBP1 AFF3 AHCY AKR1C1 ALKBH7 ANGPT1 ANOS1 ANTXR1 AP3S1 APEX1 ARHGAP20 ARHGAP24 ARHGEF40 ASPN ATF4 ATP2B1 ATP5F1A AXL BAG2 BAMBI BASP1 BBLN BCAT1 BCL7C BDNF BEX3 BGN BICC1 BIN1 BMP4 BNC2 BOC BOD1 BPTF C12orf57 C12orf75 C1orf122 C1orf198 CALD1 CBX1 CBX5 CCDC8 CCDC80 CCN2 CCNB1IP1 CCND2 CCNG1 CCNI CCNL1 CD248 CDC42EP5 CDH11 CDK4 CERCAM CFDP1 CHLSN CHPF CHRM2 CHST2 CIRBP CKAP4 CLEC11A CLMP CMBL CMTM3 CNN2 CNN3 CNTFR COL12A1 COL14A1 COL16A1 COL1A1 COL1A2 COL21A1 COL27A1 COL3A1 COL5A1 COL5A2 COL6A1 COL6A2 COL6A3 COL9A3 COPZ2 CPB1 CRABP2 CREB3L1 CRISPLD2 CRTAP CSRP2 CTDSP2 CTHRC1 CTNNBIP1 CTSC CYBRD1 DAAM2 DACT3 DAP DCN DDR2 DENND2B DES DLK1 DNER DSEL DZIP1 EDNRA EEF1A1 EEF1B2 EEF1D EEF2 EFEMP2 EFNA5 EGR1 EHBP1 EI24 EIF3E EIF3F EIF3H EIF3L EIF4B EIF4EBP1 ELN EMILIN1 EML4 ENAH EPB41L2 EPHB3 ERGIC3 F2RL2 FAAP20 FAM110B FAM114A1 FARP1 FBLN1 FBLN5 FBN1 FBN2 FBXO17 FGF7 FHL1 FIBIN FJX1 FKBP10 FKBP14 FLRT2 FMOD FN1 FNDC4 FOXN3 FRZB FSTL1 FTH1 FTL FXYD1 GADD45B GAS1 GDF6 GLI3 GLT8D2 GNG12 GOLGA4 GOLIM4 GPC3 GPC6 GPX7 GPX8 GREM1 GTF3A GULP1 H2AJ HCFC1R1 HDDC2 HDLBP HIC1 HMGN1 HMGN2 HNRNPA1 HNRNPH1 HSPB6 IDH2 IER3 IFT52 IGDCC4 IGF1 IGFBP3 IGFBP5 IL11RA IMPDH2 IRF1 IRF2BPL ISLR ITM2C JTB KANK2 KAZALD1 KDELR1 KDELR2 KDELR3 KLF10 KLHDC3 KRT10 KRT8 LAMA4 LAMB1 LDHB LGALS1 LHFPL6 LIFR LMO4 LOX LOXL1 LRP1 LRRC17 LRRN3 LSAMP LSP1 LUM LURAP1L MACROH2A2 MAGED1 MAP1A MARCKS MATN2 MDFI MDK MEIS1 MEIS2 MEIS3 MEOX2 MEST MEX3A MEX3B MFAP2 MFAP4 MGAT4C MLEC MME MMP14 MMP2 MMP23B MN1 MOXD1 MRC2 MT-ND3 MT-ND5 MTCH1 MXRA5 MXRA8 MYH10 MYL6B MYL9 MZT2A MZT2B NACA NAP1L1 NAV3 NBEA NCAM1 NEO1 NEXN NFIA NFIC NFIX NICOL1 NKAIN4 NME4 NOTCH2 NOTCH3 NPM1 NPM3 NPW NR2F1 NREP NT5C3B NT5DC2 NTRK2 NUPR1 ODC1 OGN OLFM2 OLFML3 OSR1 OSR2 OST4 OSTC P2RY1 P3H1 P3H3 P3H4 P4HA1 P4HB PARM1 PBX1 PBX3 PCDH10 PCDH18 PCDH7 PCDH9 PCLAF PCOLCE PDGFD PDGFRA PDGFRB PDLIM2 PDZRN3 PEG10 PFN2 PGM3 PID1 PIEZO2 PIK3R1 PIM1 PITX1 PLAC9 PLAGL1 PLAT PLEKHA4 PLEKHJ1 PMP22 POMGNT2 POSTN PPDPF PPIB PPIC PRICKLE1 PRKG1 PRSS35 PTGER3 PTGIR PTGIS PTK7 PTN PTP4A2 PTPRD PTPRS PXMP2 PYCR1 QPRT RAB34 RAC3 RACK1 RARRES2 RBFOX2 RBM3 RBMS3 RCN1 RCN2 RERG RGS10 RHOBTB3 RHOD RNF24 ROR1 RPL10 RPL10A RPL11 RPL12 RPL13 RPL13A RPL14 RPL15 RPL18 RPL18A RPL19 RPL21 RPL22 RPL23 RPL23A RPL24 RPL26 RPL27 RPL27A RPL28 RPL29 RPL3 RPL30 RPL31 RPL32 RPL35A RPL36 RPL37 RPL37A RPL39 RPL4 RPL41 RPL5 RPL6 RPL7 RPL7A RPL9 RPLP0 RPLP1 RPLP2 RPS10 RPS11 RPS12 RPS13 RPS15A RPS16 RPS17 RPS18 RPS19 RPS2 RPS20 RPS21 RPS23 RPS24 RPS26 RPS27 RPS27A RPS29 RPS3 RPS3A RPS4X RPS4Y1 RPS5 RPS7 RPS8 RPS9 RPSA RRBP1 RUNX1T1 S1PR2 S1PR3 SAMD11 SAR1A SCARF2 SEC22B SEC24D SEC31A SEC61A1 SEC61B SEMA3A SEMA3D SEMA6D SEPTIN11 SERPINF1 SERPINH1 SESN3 SET SEZ6L2 SFRP1 SFRP2 SGCD SHISA3 SLC25A3 SLC25A6 SLC2A4RG SLC38A1 SLIT2 SLIT3 SMARCA1 SMARCD3 SMO SNAI2 SNRPE SOCS1 SOCS3 SOSTDC1 SOX4 SPARC SPATS2 SPATS2L SPG21 SPON2 SRM SRSF6 SSBP3 SSR1 SSR2 SSR3 SVIL TAGLN TAX1BP3 TCAF1 TCEAL7 TCF21 TCF7L2 TEAD3 TENT5A TET1 TGFB1I1 TGFBI THBS1 THBS2 THY1 TIMM13 TMED2 TMED3 TMEM167A TMEM263 TMEM45A TMEM98 TMSB15A TNC TNS3 TPM1 TPM2 TPT1 TRAF4 TRIL TRPS1 TSHZ2 TSPAN5 TTC3 TUBB TWIST1 TWIST2 TWSG1 UBE2E3 UQCRH VAT1L VCAN VIM VMP1 YIF1A YIPF2 ZFHX4 ZFP36L1 ZNF106 ZNF146 ZNF292 ZNF469 ZNF503
Column: mmc6.xlsx-Stromal_Perivascular_1-gene

Genes (441): ACTA2 ACTB ACTG1 ACTN1 ADAMTS5 ADGRA2 ADISSP AGTR1 AHCY ALDOA ALKBH7 ANGPT1 ANGPT2 ANP32B ANTXR1 ANXA6 APEX1 APOC1 APOE ARHGEF17 ARID3A ATIC ATP1B2 ATP5F1A ATP5F1D ATP5MC2 AXL BAMBI BCHE BEX3 BEX4 BGN BMP5 BRK1 BTF3 BZW2 C12orf57 CALD1 CALM2 CAMLG CBX5 CCDC102B CCL2 CCNB1IP1 CCNG1 CCNI CCT2 CCT3 CCT8 CD248 CDH11 CDH2 CDK4 CHCHD10 CHPF CHST2 CIRBP CITED2 CKB CLEC11A CMTM3 CNN2 CNTFR COL18A1 COL4A2 COL6A1 COL6A2 COL6A3 COLEC11 COMMD6 COX4I2 COXFA4L2 CPNE1 CRMP1 CRTAP CRYAB CTSC CUTA CXXC5 CYGB DAAM2 DCN DCTN2 DDOST DES DIO3 DLK1 DMKN DTX3 EDNRA EEF1A1 EEF1B2 EEF1D EEF2 EFEMP2 EIF2S3 EIF3D EIF3E EIF3F EIF3H EIF3L EIF4A2 EIF4B EIF5A EMILIN1 ENO1 EPB41L1 EPB41L2 EPS8 ERGIC3 ESD F2R FABP4 FABP5 FAM110B FAM13C FAM162B FARP1 FBLIM1 FBLN1 FBXO17 FHL2 FKBP10 FKBP7 FN1 FOXS1 FXYD1 G0S2 GNAI1 GPC1 GPC3 GPM6B GPX4 GUCY1A1 GUCY1A2 GUCY1B1 H2AJ HAND2 HDAC2 HDDC2 HES4 HGF HMGN1 HMGN2 HNMT HNRNPA0 HNRNPA1 HNRNPA1L2 HNRNPC HNRNPDL HS3ST3B1 HSP90AB1 HSPD1 HTRA3 IFI27L2 IFT52 IGBP1 IGFBP3 IGFBP5 ILF2 IMPA2 IMPDH2 ISYNA1 ITGA1 ITGA11 ITM2C KANK2 KCNJ8 KCNS3 KDELR1 KHDRBS1 KIF21A KLHDC8B KRT18 KRT8 LAMB1 LAMC3 LAPTM4A LAPTM4B LDHB LGALS1 LGALS3BP LHFPL6 LIMS1 LRRC17 LUM LURAP1L LYRM4 MAGED2 MAP1B MAP1LC3A MARCKS MARCKSL1 MATN2 MDFI MDK MEX3A MFGE8 MIF MLLT11 MRPS26 MRPS6 MT-CO2 MXRA8 MYH10 MYH11 MYL6B MYL9 MYLK MYO1B NAB1 NACA NAP1L1 NBEAL1 NBPF10 NBPF14 NBPF19 NCALD NDN NGFR NICOL1 NID1 NID2 NME1 NME4 NNAT NONO NOTCH2 NOTCH3 NPM1 NPM3 NR2F2 NREP NSA2 NT5C NT5DC2 NUCLEOLIN NUDT4 OAZ2 OLA1 OLFML2A OLFML3 OSTC OXA1L P4HB PABPC1 PAG1 PARK7 PCDH18 PCDH9 PCOLCE PDE1A PDE3A PDGFA PDGFRB PEBP1 PELO PFN2 PGF PHB2 PHGDH PHLDA1 PITX2 PLAC9 PLD3 PLEKHA4 PLEKHA5 PLTP POSTN PPDPF PPIB PRDX6 PRKG1 PTEN PTGIR PYCARD QPRT RAB23 RAB34 RAC3 RACK1 RALY RAN RASL12 RBM3 RBMX RCN2 RCN3 REN RERG RGS16 RGS5 RHOBTB3 RNF24 RPL10 RPL10A RPL11 RPL12 RPL13 RPL13A RPL14 RPL15 RPL17 RPL18 RPL18A RPL19 RPL21 RPL22 RPL23 RPL23A RPL24 RPL26 RPL27 RPL27A RPL28 RPL29 RPL3 RPL30 RPL31 RPL32 RPL35 RPL35A RPL36A RPL37 RPL37A RPL38 RPL39 RPL4 RPL41 RPL5 RPL6 RPL7 RPL7A RPL8 RPL9 RPLP0 RPLP1 RPS10 RPS12 RPS15A RPS16 RPS17 RPS18 RPS19 RPS2 RPS23 RPS24 RPS25 RPS26 RPS27 RPS27A RPS29 RPS3 RPS3A RPS4X RPS4Y1 RPS5 RPS7 RPS8 RPS9 RPSA S1PR3 SDC2 SEC11A SEC61B SELENBP1 SEMA5A SEMA5B SEMA6D SEPTIN11 SEPTIN4 SEPTIN6 SEPTIN7 SEPTIN9 SERPINH1 SERPINI1 SESN3 SEZ6L2 SFRP1 SHMT2 SLC25A3 SLC25A5 SLC25A6 SLIT2 SMARCA1 SMARCB1 SMARCC1 SNAI2 SND1 SNRPE SOX4 SPARC SPON2 SRP9 SSR2 ST13 STMN2 STRAP SUMO2 SYT1 TAGLN TBX2 TCEAL8 TCF21 TENT5A TET1 TGFB1I1 THBS4 THY1 TIMM13 TKT TLE1 TMEM141 TMEM98 TMSB15A TNFRSF21 TOMM22 TPM1 TPM2 TPM4 TPPP3 TRAF4 TTYH1 TUBA1B TUBB TUSC3 UBE2E2 UBE2E3 UQCRH VASN VCAN VCL VIM XRN2 ZEB2 ZFHX3 ZFP36L1 ZNF428 ZNF503 ZNF580 ZNF581
Column: mmc6.xlsx-Stromal_Perivascular_2-gene

Genes (940): ACTA2 ACTG1 ACTN1 ADAM33 ADAMTS12 ADAMTS2 ADAMTS5 ADD3 ADGRA2 AEBP1 AHCY AKR1C1 ALDH18A1 ANAPC11 ANGPT1 ANGPTL2 ANKRD11 ANLN ANOS1 ANP32B ANP32E ANTXR1 AP3S1 APAF1 APH1A ARCN1 ARF4 ARHGAP11A ARHGAP11B ARHGAP35 ARHGAP5 ARHGEF40 ARID1A ARL5B ARL6IP1 ARPC1A ARSI ASF1B ASPH ASPM ATAD2 ATAD5 ATF4 ATP2B1 AURKA AURKB BAG2 BAMBI BARD1 BASP1 BAZ1B BCAT1 BCL2L12 BCL7C BCLAF1 BDKRB1 BEX3 BGN BICC1 BIRC5 BMP4 BNC2 BOC BOD1 BPTF BRCA1 BRCA2 BRD3 BRD4 BUB1 BUB1B BUB3 C11orf24 C12orf57 C12orf75 C18orf54 C1QL1 C1QTNF2 C1orf122 C1orf198 C21orf58 C2orf69 C4orf46 C7 CALD1 CALM2 CALM3 CALR CALU CAMK1D CASP8AP2 CBX1 CBX3 CBX5 CCDC14 CCDC167 CCDC18 CCDC34 CCDC8 CCDC80 CCDC88A CCL2 CCM2 CCN2 CCNA2 CCNB1 CCNB2 CCNF CCNG1 CCNG2 CCNI CCP110 CD248 CD276 CDC20 CDC25B CDC25C CDCA2 CDCA3 CDCA4 CDCA5 CDCA7L CDCA8 CDH11 CDH2 CDK1 CDK16 CDK19 CDK2AP1 CDK4 CDK5RAP2 CDKN2A CDKN2C CDKN2D CDKN3 CDT1 CENPA CENPE CENPF CENPH CENPK CENPL CENPM CENPN CENPO CENPU CENPW CEP152 CEP55 CEP57 CEP70 CEP78 CERCAM CFDP1 CHAF1A CHEK1 CHID1 CHLSN CHPF CHRM2 CHST2 CILP CIP2A CIRBP CIT CKAP2 CKAP2L CKAP4 CKAP5 CKLF CKS1B CKS2 CLEC11A CLMP CLSPN CMC2 CMTM3 CNIH4 CNN2 CNN3 CNPY2 CNPY4 CNTFR CNTLN CNTRL COL12A1 COL14A1 COL16A1 COL1A1 COL1A2 COL21A1 COL3A1 COL5A1 COL5A2 COL6A1 COL6A2 COL6A3 COL9A3 COPA COX20 COX8A CPAP CPB1 CRABP2 CREB3L1 CRMP1 CRTAP CSDE1 CSE1L CSRP2 CTDSP2 CTHRC1 CTNNBIP1 CTSC CYBRD1 DACT3 DAP DBF4 DCBLD2 DCN DCP2 DCXR DDOST DDR2 DDX39A DEK DENND2B DENR DEPDC1 DES DESI2 DGCR6L DHFR DIAPH3 DLGAP5 DLK1 DNAJC9 DNER DNMT1 DONSON DSEL DSN1 DTYMK DUT DVL2 DYNC2I2 DYNLL1 DYNLT1 DZIP1 E2F7 ECI2 ECT2 EDNRA EEF1B2 EFEMP2 EFS EGR1 EI24 EIF3F EIF3L EIF4EBP1 EIF4EBP2 ELAVL1 ELN EMC9 EMILIN1 EML4 ENAH ENPP1 EPB41L2 EPHA3 ERGIC2 ERGIC3 ESCO2 ESPL1 EXT1 EXTL2 EZH2 F2R FAM110B FAM111A FAM114A1 FAM89B FANCD2 FANCG FANCI FARP1 FBLN1 FBLN5 FBN1 FBN2 FBXO5 FHL1 FIBIN FIBP FKBP10 FKBP14 FLNA FLRT2 FMOD FN1 FOXM1 FRZB FSTL1 FTH1 FUS FXYD1 G2E3 GALNT1 GANAB GAS1 GAS2L3 GASK1B GATA6 GDF6 GEN1 GGH GINS1 GINS2 GIPC1 GLI3 GLIPR2 GLRX5 GLT8D1 GLT8D2 GMFB GMNN GNG12 GOLGA4 GOLIM4 GOLM1 GPAA1 GPBP1 GPC1 GPC3 GPC6 GPSM2 GPX4 GPX7 GPX8 GREM1 GTF3A GTSE1 GUCY1A1 GUCY1B1 GULP1 GXYLT1 H1-3 H2AJ H2AX H2AZ1 H2AZ2 H4C3 HACD3 HADH HAND2 HAS2 HCFC1R1 HDAC2 HDDC2 HDGF HDLBP HECTD2 HELLS HGF HIC1 HJURP HMGB1 HMGB2 HMGB3 HMGN1 HMGN2 HMGN3 HMMR HNMT HNRNPA0 HNRNPA1 HNRNPA1L2 HNRNPAB HNRNPD HNRNPDL HNRNPH1 HNRNPR HNRNPUL1 HOXA10 HP1BP3 HSPB6 HSPD1 HTATSF1 ICMT IDH2 IER3 IFNGR2 IGF1 IGF2BP1 IGFBP3 IGFBP5 IKBIP IL11RA ILF2 ILF3 IMPDH2 ING1 ING2 IPO5 IPO9 IQGAP3 IRF1 IRF2BPL ISLR ITGAE ITGB1BP1 ITM2C JPT1 JTB KANK2 KAZALD1 KDELR1 KDELR2 KDELR3 KHDRBS1 KHSRP KIF11 KIF14 KIF15 KIF18A KIF18B KIF20A KIF20B KIF22 KIF23 KIF2C KIF4A KIF5B KIFC1 KLHDC3 KMT2A KMT5A KNL1 KNSTRN KPNA2 KPNB1 KRT10 KRT8 LAMA4 LAMB1 LARP6 LBR LDHB LGALS1 LHFPL2 LHFPL6 LIMS1 LIX1L LMF2 LMNB1 LMNB2 LMO4 LOX LOXL1 LOXL2 LRP1 LRRC17 LRRC59 LRRCC1 LRRN3 LSAMP LSM14A LSM3 LSM4 LSM5 LUM LURAP1L LY6E LZIC MACROH2A1 MACROH2A2 MAD2L1 MAD2L2 MAGED1 MAP1B MAPKAP1 MARCKS MATN2 MAZ MCM4 MDFI MDK MEIS1 MEIS3 MELK MEOX2 MEST METTL9 MEX3A MFAP2 MFAP4 MGAT4C MGME1 MIS18A MIS18BP1 MKI67 MKKS MLEC MLF2 MLLT11 MME MMP14 MMP2 MMP23B MND1 MNS1 MORC4 MORF4L2 MOXD1 MPC2 MPHOSPH9 MRC2 MRPL51 MRPS6 MT-ND5 MTCH1 MTCL2 MTHFD2 MXD3 MXRA5 MYBL2 MYH10 MYL6B MYL9 MZT1 MZT2A MZT2B NAP1L1 NASP NAV3 NBPF14 NBPF19 NCAM1 NCAPD2 NCAPG NCAPG2 NCAPH NCAPH2 NDC80 NDE1 NEK2 NEO1 NEURL1B NFIA NFIB NFIC NFIX NFKBIZ NID1 NIPBL NME4 NNAT NONO NOTCH2 NOTCH3 NPM1 NPM3 NPW NR2F1 NREP NRM NSD2 NSD3 NT5C3B NT5DC2 NTRK2 NUCB2 NUCKS1 NUDT1 NUDT4 NUF2 NUP50 NUPR1 NUSAP1 ODC1 OGN OLFML3 ORC6 OSTC P2RY1 P3H1 P3H3 P3H4 P4HA1 P4HA2 P4HB PAFAH1B3 PAG1 PARM1 PARP1 PARPBP PBK PBX3 PCDH10 PCDH18 PCDH7 PCDH9 PCLAF PCM1 PCNA PCOLCE PDE1A PDGFRA PDGFRB PDIA4 PDLIM2 PDLIM3 PDS5B PDZRN3 PEG10 PFN2 PGM3 PGRMC1 PHF19 PHGDH PHIP PHPT1 PID1 PIEZO2 PIF1 PIGX PIK3R1 PIM1 PIMREG PITX1 PITX2 PKDCC PKMYT1 PLAC9 PLAGL1 PLAT PLD3 PLEKHA5 PLEKHJ1 PLIN3 PLK1 PLOD1 PLXNB2 PMM1 PMP22 PNRC2 POGLUT3 POLD2 POP7 POSTN PPDPF PPIB PPIC PPIL3 PPP1CC PRC1 PRDX4 PRICKLE1 PRKDC PRPSAP1 PRR11 PRSS35 PSIP1 PSRC1 PTGER3 PTGES3 PTGIS PTK7 PTN PTP4A2 PTPRD PTPRS PTTG1 PXDN PXMP2 PYCR1 QPRT QSER1 RAB22A RAB23 RAB32 RAB34 RAC3 RACGAP1 RAD21 RAD51AP1 RALY RAN RANBP1 RARRES2 RBBP4 RBBP7 RBBP8 RBM17 RBM7 RBMX RCN1 RCN2 RCN3 RECK REEP4 RER1 RERG RFC1 RFC3 RHEB RHNO1 RHOBTB3 RHOQ RIC8A RNASEH2A RNASEH2B RNF24 RNF26 RNPS1 ROR1 RPA1 RPA3 RPL10A RPL13A RPL22L1 RPL28 RPL39L RPL4 RPL41 RPL6 RPLP0 RPN2 RPS10 RPS2 RPS21 RPS3A RPS4Y1 RPS5 RPSA RRBP1 RRM1 RRM2 RTKN2 RUNX1T1 S1PR2 S1PR3 SAC3D1 SACK1D SAE1 SAMD11 SAPCD2 SAR1A SCARA3 SCARF2 SDC2 SEC11A SEC22C SEC24D SEC61A1 SEC63 SEMA3A SEPHS1 SEPTIN11 SEPTIN7 SERPINF1 SERPINH1 SESN3 SET SEZ6L2 SFPQ SFRP1 SFRP2 SGCD SGO1 SGO2 SH3GL1 SHCBP1 SHISA3 SHMT2 SIGMAR1 SIVA1 SKA1 SKA2 SKA3 SKP2 SLC25A3 SLC25A5 SLC25A6 SLC2A4RG SLC39A6 SLC9D1 SLF2 SLIT2 SLIT3 SMARCA1 SMARCB1 SMARCC1 SMC2 SMC3 SMC4 SMO SMS SNAI2 SNRNP25 SNRPE SNRPF SNRPG SNX5 SOCS1 SOX4 SPAG5 SPARC SPATS2 SPATS2L SPC24 SPC25 SPDL1 SPON1 SPON2 SRP9 SRSF3 SRSF6 SRSF9 SSNA1 SSR2 SSR3 SSRP1 ST13 ST3GAL4 STIL STMN1 STRA6 STRAP SUMO2 SUN2 SUPT16H SURF4 SVIL SYNE2 TACC3 TAGLN TBL1XR1 TCAF1 TCEAL7 TCF19 TCF21 TCF3 TCF7L2 TCP1 TEAD2 TENT5A TET1 TEX30 TFDP1 TGFB1I1 TGFBI THBS1 THBS2 THY1 TK1 TMED2 TMED3 TMEM106C TMEM167A TMEM183A TMEM237 TMEM263 TMEM45A TMEM9 TMEM97 TMEM98 TMPO TMSB15A TNC TNFAIP6 TOMM40 TOP2A TOPBP1 TP53I13 TPGS2 TPM1 TPM2 TPM4 TPR TPX2 TRAF4 TRIL TRIM44 TRIM59 TRIO TRIP13 TROAP TRPS1 TSHZ2 TSPAN5 TTC3 TTK TUBA1B TUBA1C TUBB TUBB4B TUBB6 TWIST2 TWSG1 TYMS UBE2C UBE2E3 UBE2Q2 UBE2R2 UBE2S UBE2T UBTD2 UBXN2A UGDH UHRF1 UQCRH UROS USP1 USP48 VAT1L VCAN VIM VKORC1 VMP1 VTI1B WBP11 WDR41 WEE1 WTAP XPO1 YBX1 YWHAQ ZCCHC24 ZFP36L1 ZNF106 ZNF146 ZNF292 ZNF503 ZNF511 ZNF714 ZNF93 ZWILCH ZWINT
Column: mmc6.xlsx-Stromal_Perivascular_3-gene

Genes (665): A1BG ACTA2 ACTG1 ACTN1 ADAM12 ADAM33 ADAMTS12 ADAMTS2 ADAMTS5 ADD3 ADGRA2 AEBP1 AHCY AKR1C1 ALDH18A1 ALKBH7 ANGPT1 ANGPTL2 ANOS1 ANTXR1 AP3S1 APCDD1L APOE ARF4 ARFGAP1 ARFIP2 ARHGAP24 ARHGEF40 ARPC1A ASCC3 ASPH ASPN ATF4 ATP2B1 ATP5F1A AXL B3GNT9 B4GALT7 BAG2 BAMBI BASP1 BCAT1 BCL7C BDKRB1 BDNF BEX3 BGN BICC1 BIN1 BMP1 BMP4 BNC2 BOC BOD1 C11orf24 C12orf57 C12orf75 C1QTNF3 C1orf122 C7 CALD1 CALM3 CALR CALU CBX1 CBX5 CCDC28B CCDC34 CCDC8 CCDC80 CCL2 CCN1 CCN2 CCND2 CCNI CD248 CDC42EP5 CDH11 CDH2 CDK4 CDK6 CEBPB CERCAM CHID1 CHLSN CHPF CHPF2 CHRM2 CHST2 CILP CIZ1 CKAP4 CLEC11A CLMP CMTM3 CNN2 CNN3 CNPY2 CNPY4 CNTFR COL12A1 COL14A1 COL16A1 COL1A1 COL1A2 COL21A1 COL27A1 COL3A1 COL5A1 COL5A2 COL6A1 COL6A2 COL6A3 COL9A3 COLEC11 COPA COPZ2 COX7A2L CPA4 CPNE1 CPQ CPXM1 CRABP2 CREB3L1 CRELD2 CRISPLD2 CRTAP CRYAB CSRP2 CTHRC1 CTSC CUTA CXXC5 CYBRD1 CYTL1 DACT1 DACT3 DAP DCBLD2 DCN DCTD DDOST DDR2 DES DIO3 DLK1 DSEL DZIP1 EDNRA EEF1A1 EEF1B2 EEF2 EFEMP2 EGR1 EGR2 EI24 EIF3E EIF3F EIF3H EIF3L EIF4EBP1 ELN EMILIN1 ENAH ENPP1 EPB41L2 EPHA3 EPHB3 EPS8 ERGIC3 EXT1 EXTL2 FAAP20 FAM110B FAM114A1 FAM229B FARP1 FASTK FBLN1 FBLN2 FBLN5 FBN1 FBN2 FBXO17 FGF7 FHL1 FHL2 FIBIN FIBP FILIP1L FKBP10 FKBP11 FKBP14 FKBP7 FKBP8 FMOD FN1 FRZB FSCN1 FSTL1 FSTL3 FTH1 FTL FXYD1 G0S2 GADD45B GAS1 GAS7 GASK1B GDF6 GDI2 GEM GLI3 GLIPR1 GLIPR2 GLT8D1 GLT8D2 GNG12 GOLGA2 GOLGA4 GOLGB1 GOLIM4 GOLM2 GPC1 GPC3 GPC6 GPR153 GPRC5A GPX4 GPX7 GPX8 GREM1 GSTM3 GUCY1A1 GULP1 H2AJ HAND2 HAS2 HCFC1R1 HDDC2 HDLBP HGF HIC1 HMCN1 HMGN1 HMGN2 HNRNPA1 HNRNPA1L2 HSPB6 HTRA3 IDH2 IER3 IFNGR2 IFT20 IFT52 IGDCC4 IGF1 IGFBP3 IGFBP5 IL11RA IL6 IMPDH1 IMPDH2 IRF1 ISLR ISOC2 ITGA11 ITM2C JTB KANK2 KAZALD1 KCNK1 KDELR1 KDELR2 KDELR3 KIF26B KLF10 KLHDC3 KRT10 KRT18 KRT8 LAMA4 LAMB1 LARP6 LDHB LGALS1 LGALS3BP LGR4 LHFPL2 LIF LIMS1 LMO4 LOX LOXL1 LOXL2 LOXL4 LRP1 LRRC17 LRRC41 LRRC59 LRRN3 LSAMP LSM7 LSP1 LTBP3 LUM LURAP1L LY6E MACROH2A2 MAGED1 MAGED2 MAP1A MAPKAP1 MARCKS MATN2 MBP MDFI MDK MEIS1 MEIS3 MEOX2 MEST METRN MEX3A MFAP2 MFAP4 MFGE8 MGAT4C MIF MLEC MLF2 MLLT11 MME MMP14 MMP2 MMP23B MORF4L2 MOXD1 MPST MRC2 MT-ND5 MTCH1 MTHFD2 MXRA5 MXRA8 MYDGF MYH10 MYL6B MYL9 MZT2B NAP1L1 NBPF14 NCAM1 NDN NEK6 NEO1 NEXN NFIA NFIX NFKBIZ NICOL1 NID1 NKAIN4 NLRP1 NME1 NME4 NNMT NOTCH2 NPM1 NPM3 NPW NR2F1 NREP NT5C3B NT5DC2 NTRK2 NUCB2 NUPR1 OAT ODC1 OGN OLFML3 OST4 OSTC P2RY1 P3H1 P3H3 P3H4 P4HA1 P4HA2 P4HB PALLD PAPPA PARM1 PBX3 PCDH10 PCDH18 PCDH7 PCDH9 PCLAF PCOLCE PDE1A PDGFD PDGFRA PDGFRB PDLIM2 PDLIM3 PDLIM7 PDXDC1 PDZRN3 PEG10 PFN2 PGM1 PGM3 PHGDH PHLDA1 PHPT1 PID1 PIEZO2 PIM1 PITX1 PITX2 PKDCC PLAC9 PLAGL1 PLAT PLD3 PLEKHA4 PLEKHA5 PLEKHA6 PLEKHH2 PLEKHJ1 PLIN3 PLOD1 PLTP PMP22 PNRC1 POMGNT2 POSTN PPDPF PPIB PPIC PPP1R3C PRAF2 PRDX4 PRDX6 PRICKLE1 PRSS35 PTGIR PTGIS PTK7 PTN PTP4A2 PTPRD PTPRS PXDN PYCR1 QPRT RAB22A RAB23 RAB34 RABAC1 RAC3 RACK1 RARRES2 RARS2 RBFOX2 RBM3 RCN1 RCN2 RCN3 RERG RGS10 RHOBTB3 RHOQ RHOU RND3 RNF24 ROGDI ROR1 RPL10 RPL10A RPL12 RPL13A RPL15 RPL17 RPL18 RPL18A RPL21 RPL22L1 RPL23A RPL27 RPL27A RPL28 RPL3 RPL30 RPL31 RPL36 RPL37 RPL39 RPL4 RPL41 RPL5 RPL6 RPL7 RPL7A RPL9 RPLP0 RPN2 RPS10 RPS12 RPS15A RPS16 RPS17 RPS18 RPS19 RPS2 RPS21 RPS23 RPS24 RPS26 RPS27 RPS27A RPS29 RPS3 RPS3A RPS4Y1 RPS5 RPS6KB2 RPS7 RPS8 RPSA RRBP1 RTL8C RUNX1T1 S1PR2 SAMD11 SAR1A SCARA3 SCARF2 SCD5 SDC2 SDF4 SEC13 SEC22B SEC23A SEC24D SEC31A SEC61A1 SEC61B SEC61G SELENBP1 SELENOM SEMA3D SEPTIN11 SEPTIN7 SEPTIN9 SERF2 SERPINE2 SERPINF1 SERPINH1 SESN3 SEZ6L2 SFRP1 SFRP2 SGCD SH3D19 SIGMAR1 SLC25A3 SLC25A6 SLC2A4RG SLC35B2 SLC39A13 SLC39A7 SLIT3 SMARCA1 SMARCD3 SNAI2 SND1 SNRNP25 SNRPN SOCS1 SOX4 SPARC SPATS2 SPATS2L SPON1 SPON2 SRM SRSF6 SSC5D SSR1 SSR2 SSR3 SSR4 ST3GAL4 STRA6 STRAP SULF2 SURF4 SVIL SYNGR1 TAGLN TAX1BP3 TBL1XR1 TCAF1 TCEAL8 TCF21 TENT5A TGFB1I1 TGFBI THBS1 THBS2 THY1 TIMM13 TMED2 TMED3 TMEM167A TMEM230 TMEM263 TMEM45A TMEM9 TMEM98 TMSB15A TNC TNFAIP6 TNFRSF12A TP53I13 TPM1 TPM2 TPM4 TPT1 TRAF4 TRIL TRPS1 TSPAN5 TTC3 TUBA1B TUBB TWIST2 TWSG1 UBE2E3 UGDH UQCR10 UQCRH UROS VASN VAT1L VCAN VIM VKORC1 VMP1 WLS WNT2B XBP1 YIF1A YIPF2 YIPF5 ZEB2 ZFP36L1 ZMAT3 ZNF106 ZNF146 ZNF469 ZNF503
Column: mmc6.xlsx-Stromal_Perivascular_4-gene

Genes (283): AAK1 ABTB1 ACAP1 ADGRE5 ADRB2 AIM2 AKNA ALOX5AP ALPL ANKRD44 APBB1IP APOBEC3G ARAP2 AREG ARHGAP15 ARHGAP45 ARHGDIB ARHGEF1 ARL4C B2M BATF BCAS2 BCL11B BCL2 BIN2 BIRC3 BRD2 BTG1 BTG2 CARD16 CASP4 CASP8 CBLB CCL3 CCL3L3 CCL4 CCL4L2 CCL5 CCND3 CCNH CD160 CD2 CD247 CD37 CD3D CD3E CD3G CD48 CD52 CD53 CD69 CD7 CD74 CD8A CD8B CD96 CDC42SE2 CELF2 CEMIP2 CHCHD2 CITED2 CLEC2B CLEC2D CLK1 CMC1 CORO1A CRTAM CST7 CTSC CTSW CXCR4 CXCR6 CYTIP DDIT3 DDIT4 DEF6 DENND2D DNAJB1 DOK2 DUSP1 DUSP2 EMB EOMES EPB41 EVI2A EVI2B EVL FAM107B FCGR3A FCMR FGD3 FKBP5 FMNL1 FNBP1 FOXC1 FYB1 GALM GBP2 GCC2 GCSAM GIMAP2 GLIPR1 GMFG GNG2 GNLY GPR171 GPR183 GPR65 GPSM3 GZMA GZMB GZMH GZMK GZMM HCLS1 HCST HLA-A HLA-B HLA-C HLA-DPA1 HLA-DPB1 HLA-DQA1 HLA-DRB1 HLA-E HLA-F HOPX HSP90AA1 HSPA1A HSPA1B HSPA6 HSPA8 ICAM3 ID2 IFI16 IFNG IKZF1 IKZF3 IL10RA IL2RG IL32 IL33R IL7R IPCEF1 IRF8 ISG20 ITGA4 ITGB2 ITK ITM2A JUNB KLF6 KLRB1 KLRD1 KLRF1 KLRG1 LAG3 LAPTM5 LAT LCK LCP1 LPIN1 LTB LYAR MATK MT-CO1 MT2A MYLIP MYO1F MYO1G N4BP2L1 NABP1 NCOR2 NFKBIA NFKBIE NKG7 NOP53 NPY1R NR4A2 OFD1 P2RX5 PABPC1 PARP8 PHF20 PIK3IP1 PIK3R1 PIP4K2A PITPNC1 PLAAT4 PLAC8 PLEK PMAIP1 PNRC1 PPP2R5C PRDM1 PRF1 PRKCH PRMT9 PSMB8 PSMB9 PTGER2 PTGER4 PTK2B PTPN4 PTPN7 PTPRC PYHIN1 RAB27A RAC2 RASGRP1 RCSD1 REL RGS1 RGS2 RHOH RIPOR2 RNF166 RNF213 RORA RPA2 RPL23A RPL30 RPL36A RPLP2 RPS25 RPS27 RPS29 RPS3 RSRP1 RUNX3 S1PR5 SAMD3 SAMSN1 SAT1 SCML4 SEPTIN1 SH2D1A SH2D2A SKAP1 SLA SLAMF1 SLC4A7 SMAP2 SMCHD1 SOCS1 SRGN SRSF7 ST6GAL1 STAT4 STK17A STK17B STK4 SUN2 SYTL3 TAGAP TAP1 TBC1D10C TBX21 TERF2IP TIGIT TNF TNFAIP3 TNFAIP8 TNFRSF14 TRA2B TRAF3IP3 TRAPPC6A TRAT1 TSC22D3 TSPYL2 TSTD1 TUBA4A TXNIP UTS2 WAS WIPF1 XAF1 XCL1 XCL2 ZBTB16 ZC3H12A ZFP36 ZFP36L2 ZNF331
Column: mmc6.xlsx-T_cell_1-gene

Genes (246): A2M ACE ADCY4 ADGRG1 ADIPOR2 ADIRF ADM AKAP13 ALPL ANKRD29 ANXA3 APOLD1 AQP7 ARGLU1 ARHGAP29 ARHGDIB ARID5B ARL15 ARL2 ARRDC2 ARRDC3 ASRGL1 ASS1 ATOH8 ATP1A1 B2M BCAM BCL3 BEX5 BHLHE40 BST2 BTG1 BTN3A2 BTNL9 CA4 CALCOCO2 CAV1 CAV2 CAVIN2 CCL14 CD200 CD59 CD74 CD9 CDC37 CDC42EP4 CDKN1A CEBPD CHCHD2 CHRM3 CLDN5 CLEC14A CLEC2B CNKSR3 COL10A1 COX17 COX7A1 CRACDL CRIP2 CSRNP1 CTSH CWF19L2 CX3CL1 CXCL12 CYB5A DDIT4 DDX5 DEPP1 DHRS3 DNASE1L3 DOCK6 DOCK9 DUSP1 EDNRB EFNA1 EGFL7 EMCN EMP1 EMP2 EPAS1 EPHA4 EPHX1 ESAM ESM1 ETS1 ETS2 EVA1C F2RL3 F8 FAM107A FAM110D FAM13C FILIP1 FILIP1L FKBP5 FLT1 FOSL2 GADD45A GALNT15 GAS6 GIMAP1 GIMAP7 GNG11 GPIHBP1 GSN GYPC H3-3A H3-3B HES1 HEY1 HLA-A HLA-B HLA-C HLA-DPA1 HLA-DPB1 HLA-DRA HLA-DRB1 HLA-E HLA-F HSPA1A HSPA1B HYAL2 ID1 ID3 IFI16 IFI27 IFI44L IFI6 IFITM3 IFNGR1 IGFBP4 IGFBP7 INPP1 ITM2A ITM2B JAM2 JUNB KLF4 KLF9 KMT2E LAP3 LCN6 LGALS3 LMCD1 LMNA LRRC32 LRRFIP1 MAFF MAST4 MCL1 MGLL MGMT MGP MGST2 MIDN MT1A MT1E MT1M MT1X MT2A MTUS1 MYL12A NDRG1 NES NFKBIA NHERF2 NOSTRIN NOTCH4 NR4A1 ODF2L PALMD PDE2A PIK3R3 PLPP1 PLSCR1 PLVAP POLR2J3 PPP1R14A PRMT1 PSMB8 PSMB9 PSME1 PTMA RAC1 RAMP2 RAMP3 RAPGEF3 RARA RASD1 RASIP1 RBP7 RDX RGCC RPGR S100A10 S1PR1 SEC14L1 SEC62 SELENOP SERTAD1 SLC2A3 SLCO4A1 SMTN SNAI1 SNX3 SOCS2 SOCS3 SOX17 SP100 SPARCL1 SPRY1 SRGN SRSF7 SSUH2 STAT3 STC1 STOM SWAP70 SYNE2 TACC1 TAGLN2 TCF4 TCIM TIMP3 TINAGL1 TM4SF18 TMEM204 TMEM88 TMSB4X TNFRSF1A TNS2 TRA2B TRIM56 TSC22D1 TSC22D3 TXNIP UBC UPP1 VAMP2 VPS37B VWA1 XAF1 YBX3 YWHAH ZBTB16 ZFP36
Column: mmc6.xlsx-Zone_1_LSEC_1-gene

Genes (234): AAK1 ABLIM3 ADAMTS1 ADAMTS4 ADIRF AKAP12 ALDH1A1 ALDH1A2 ALPL AR ARGLU1 ARID5A ARID5B ARL4A ARL6IP1 ARRDC3 ART4 ASRGL1 ATP1A1 AVPI1 B2M BHLHE40 BIRC3 BMX BST2 C11orf96 C1orf21 C7 CARD16 CASP4 CAV1 CAV2 CAVIN2 CCN1 CD320 CD9 CDC42EP3 CDKN1A CEBPD CHCHD2 CHIC2 CLDN5 CLEC14A CLEC2B CLU CNKSR3 CNTNAP3B COL8A1 COX7A1 CPE CRIM1 CTNNAL1 CXCL2 CYSTM1 DDIT4 DDX21 DKK3 DUSP1 EDN1 EIF3J ELF1 EMP1 EMP2 ETS2 EVA1C EXOC6 F2R F8 FABP5 FAM107A FBLN2 FGF2 FLNB FNIP2 FOSL1 FOXC1 FRMD4B GABARAPL1 GADD45A GARRE1 GAS6 GIMAP4 GIMAP7 GJA1 GJA5 GPM6A GPX3 HBEGF HHEX HIF1A HLA-A HLA-B HLA-C HLA-E HSPA1A ID1 ID2 IFI16 IFI27 IFI44L IFI6 IFITM3 IGFBP7 IL1R1 IL33 IL4R IL6 INPP1 INSR IRF2BP2 ISG15 ITGA10 ITGA5 ITLN1 ITM2A ITPRIP JAM2 JMJD1C JUNB KLF9 LAP3 LDB2 LITAF LTBP4 MAFF MAGI1 MCL1 MGP MGST2 MMRN1 MMRN2 MT-ND1 MT1A MT1E MT1M MT1X MT2A MYADM MYC MYCT1 MYL12A NCOA7 NDRG1 NDRG2 NFATC1 NFATC2 NFKBIA NNMT NR2F2 NR4A1 NR4A2 NRN1 NTS PDE4B PDK4 PDLIM1 PFDN2 PHF10 PIM3 PLAAT4 PLAUR PLCXD3 PLPP3 PLSCR1 PLSCR4 PNP PNPLA2 PPP1R14A PREX2 PRSS23 PTPRB PXDC1 RAPGEF5 RASD1 RASGEF1B RBP1 RFK RNASE1 RND1 RPGR RPL34 RPL38 RPS25 RSL1D1 SAT1 SAV1 SCGB3A1 SDCBP SEC14L1 SEC62 SERPINB1 SERPINB6 SERPING1 SF1 SH3BP5 SIRAL2 SLC25A37 SLC26A7 SNCG SNRK SOCS2 SOD2 SOX7 SPARCL1 SPRY1 SRGN SRPX SRSF7 STC1 STOM TACC1 TFPI TGFBR3 TGIF1 TGM2 TIMP1 TINAGL1 TM4SF1 TMEM70 TMOD1 TNFRSF12A TNFRSF1A TNFSF10 TPRKB TSPAN7 TUBB4B UPP1 VCAM1 VWF WSB1 XAF1 YBX3 ZFAND5 ZFP36
Column: mmc6.xlsx-Zone_1_LSEC_2-gene

Paper: PMC11046210 (part 2 of 3)
